Paper: PMC8032555
Source: Rummagene, which extracts columns of genes from supplementary tables. Genes are given as human symbols even where the study used another organism, and not in the table's order.

Column: 41388_2021_1710_MOESM2_ESM.docx-1-Ensembl; 41388_2021_1710_MOESM2_ESM.docx-1-Gene
Caption: Supplementary Tables
Genes (21): APEX1 APTX BCKDHA BCKDHB CRBN EP300 HUS1 KTN1 LIG3 NEIL1 RAD9A SRPK2 STUB1 TAF1D TDP1 TLE1 TPP2 UNG WRN XPC XRCC3

Column: 41388_2021_1710_MOESM2_ESM.docx-2-Symbol
Caption: Supplementary Tables
Genes (89): ACTB AHNAK AKT1 B2M BMP1 BMP2 BMP7 CALD1 CAMK2N1 CAV2 CDH1 CDH2 COL1A2 COL3A1 COL5A2 CTNNB1 DESI1 DSC2 DSP EGFR ERBB3 ESR1 F11R FGFBP1 FN1 FOXC2 FZD7 GAPDH GEMIN2 GNG11 GSC GSK3B HPRT1 IGFBP4 IL1RN ILK ITGA5 ITGAV ITGB1 JAG1 KRT14 KRT19 KRT7 MAP1B MMP2 MMP3 MMP9 MSN MST1R NODAL NOTCH1 NUDT13 OCLN PDGFRB PLEK2 PTK2 PTP4A1 RAC1 RGS2 RPLP0 SERPINE1 SMAD2 SNAI1 SNAI2 SNAI3 SOX10 SPARC SPP1 STAT3 STEAP1 TCF3 TCF4 TFPI2 TGFB1 TGFB2 TGFB3 TIMP1 TMEFF1 TMEM132A TSPAN13 TWIST1 VCAN VIM VPS13A WNT11 WNT5A WNT5B ZEB1 ZEB2
